Paper: PMC8281669
Gene lists read by software from the paper's tables and supplementary files (Rummagene). Names were converted to human gene symbols, whatever the organism studied; row order is not kept.

Column: 13287_2021_2488_MOESM2_ESM.docx-0-Genes
Caption: the expression of smooth muscle (ACTA2), extracellular matrix (ECM)-associated genes (collagen I α I (COL**1**)  Additional file 2: Supplementary Table 1. Primers used for PCR amplification
Genes (12): GAPDH, TIMP1, COL3A1, COL1A1, MMP9, MMP1, ELN, MMP2, ACTA2, MMP13, VEGFA, TIMP2
